Paper: PMC11693549
Gene lists read by software from the paper's tables and supplementary files (Rummagene). Names were converted to human gene symbols, whatever the organism studied; row order is not kept.

Column: CPR-58-e13738-s002.xlsx-S10-Unnamed_1
Genes (81): ADORA2A, BTLA, BTN2A2, BTN3A1, BTN3A2, BTNL2, BTNL8, CD160, CD226, CD244, CD247, CD27, CD274, CD276, CD28, CD4, CD40, CD48, CD58, CD7, CD70, CD80, CD86, CD8A, CD8B, CD96, CSF1R, CST7, CTLA4, CXCL10, CXCL8, CXCL9, EGFR, ENTPD1, FOXP3, GZMA, GZMB, HAVCR1, HAVCR2, ICOS, ICOSLG, IDO1, IFNG, IL10, IL10RB, IL2, KDR, KIR2DL1, KIR2DL2, KIR2DL3, LAG3, LAIR1, LGALS9, NECTIN2, NKG7, NT5E, PDCD1, PDCD1LG2, PRF1, SLAMF1, SLAMF7, TBX21, TGFB1, TIGIT, TMIGD2, TNFRSF13B, TNFRSF13C, TNFRSF14, TNFRSF18, TNFRSF4, TNFRSF8, TNFRSF9, TNFSF13, TNFSF13B, TNFSF15, TNFSF18, TNFSF4, TNFSF8, TNFSF9, VSIR, VTCN1

Column: CPR-58-e13738-s002.xlsx-S13-Unnamed_1
Genes (48): ACAT1, ALB, APOA2, APOC1, APOE, APOH, B4GALT1, BHMT, BTG1, CPS1, CYP27A1, DAZAP2, DNAJB1, EFEMP1, EIF5AL1, FAM107A, FGL1, GATM, GIMAP4, GLUD1, HEXB, HLA-DMB, HLA-DRA, HLCS, HSD17B6, IGFBP3, LUM, LYZ, MT1G, MT1M, MT2A, NDUFC2, NME1, PRAP1, RBP7, RGCC, RPL35, S100A8, SEC14L1, SERPINA1, SOD1, SPP1, TIMP3, TPM2, TUBB, TXN, TXNDC11, ZNF331
